Paper: PMC13726482
Source: Rummagene, which extracts columns of genes from supplementary tables. Genes are given as human symbols even where the study used another organism, and not in the table's order.

Column: CNS-32-e71242-s004.xls-Sheet1-Unnamed_5
Genes (102): LAMB2, KIT, S100A1, SELENBP1, SCG3, CHST8, FHL1, AGRN, MFGE8, LHPP, AP2A1, ADM, NRXN1, CHAD, CFI, HSPG2, BCAM, GRHPR, ARL3, NPTX1, MT1X, CNTN4, CHGB, FGFR1, CKB, CADM1, MANBA, LAMC1, S100B, WFIKKN2, SEZ6L, RELN, ANXA5, NLGN3, PAPPA2, JAML, B4GAT1, GSTP1, SMPDL3B, RBP1, PLBD2, SEMA7A, CDH2, SEMA4C, LTBP4, LRP11, LGALS3BP, ADGRB3, FSTL4, ADGRL1, PRKCSH, PMP2, ROBO1, OMD, MDGA2, MCAM, NFASC, SFRP1, TRH, DCN, RNASET2, SEMA3G, IL33R, LRP1B, PENK, APP, ACHE, NID1, COMP, APLP2, QPRT, LAMA2, CPE, CDH15, SEMA3F, EXTL2, PGAM2, GPC1, FSTL3, SIRPA, CRABP1, EEF1E1, CRTAC1, TNXB, MTURN, NEDD8, LCAT, FBXO2, ACAN, APCS, VWC2, MYO5B, SORL1, MASP1, SRGN, PEBP4, SLITRK5, ADH1A, NRXN3, DPP7, IL18, CILP

Column: CNS-32-e71242-s002.xls-Sheet1-Unnamed_5
Genes (111): VDAC2, PRDX3, HNRNPH2, ACSL1, PSMA5, PSMA1, RPL12, PFDN2, EIF3M, FH, SNRPA, RPL17, PSMB6, SH3BGRL3, XRCC6, KRT17, RPS2, FAH, INA, MTHFD1, SLC25A5, CARM1, CSE1L, ERO1A, S100A11, HNRNPF, RPS4X, ISG15, RPS9, IGFBP5, ILF2, ACTB, GOT2, TUBA1C, PLOD1, ADISSP, IPO7, SET, HADH, TGM1, P4HB, RPL37A, RPA2, UQCRC1, CD82, SQOR, APMAP, CCT5, CCT7, COL3A1, TOMM22, GARS1, HNRNPH1, HNRNPA3, RAB35, FSTL1, NIF3L1, SIL1, SERPINH1, OSCAR, KRT7, CYB5B, EIF4A1, EEF1A1, KRT6B, MGAT1, RPL10A, RAB1B, GLRX, HNRNPH3, DYNC1H1, RPSA, ATP1A1, PAK2, ANXA1, VDAC1, ECH1, PFKP, ITGB1, EIF3I, PRDX4, HNRNPA2B1, HSPD1, B2M, RPL23A, PSMB2, HSPA9, EIF5A, PSMA6, SDCBP, DKC1, COL1A1, MAD2L1, TUBB, LUC7L2, CCDC126, SOD2, SPP1, ARPC2, SHMT2, HMGB1, CAD, XRCC5, ACLY, MVP, CXCL12, RAN, HNRNPL, MGST1, COPE, UBQLN1

Column: CNS-32-e71242-s011.xls-Sheet1-Unnamed_3
Genes (6): PFKP, ATP1A1, GARS1, HADH, SHMT2, GOT2

Column: CNS-32-e71242-s005.xls-Sheet1-Supplementary_Table_8_Processed_quantitative_matrices_for_proteomics_data_relative_abundance
Genes (2381): DCST1, LTA4H, CIAPIN1, CSPG5, ACAT1, CTSA, ICAM5, ATG3, SLURP1, SF1, KRT16, SEPHS1, PVALB, THRAP3, RBBP9, SKP1, SNAP91, MTPN, COX4I1, RPLP1, CD5L, ATP6V1A, RAB11B, H1-5, LMNB2, GPX4, CHIT1, HDHD2, GCA, PYGL, TOLLIP, ELOC, UBE2L3, ARF1, CLASP2, SYN1, GALNT7, RPL6, AARS1, PSAT1, PPP5C, CCT7, TMEM132C, CBLN4, NPL, NHERF1, RPL11, RPL13A, LASP1, LAMTOR5, COL3A1, H1-2, SNCG, CASP14, GRB2, PRG4, COPS2, ASGR2, BTF3, CHI3L1, COL11A1, SERPINA7, H4C1, CFHR2, OSCAR, DNASE2, JCHAIN, CYB5R3, CHI3L2, TUBB8, LCN2, ESYT1, HK3, ADH1A, CLTC, DBH, CPXM2, PKP1, RPL10, IGFBP6, NIT2, GSTT1, UBE2N, ADM, HMGB2, RARS1, SRSF3, PEBP4, PSMA6, B4GAT1, DDB1, NPY, CFHR4, ANGPTL7, BIN1, APOA2, NTRK3, PDGFD, PRPSAP2, MXRA5, PAPPA, KRT77, PCSK1, GCSH, HADH, CAMK2B, DAZAP1, EEF1E1, LAMP2, IQGAP1, B3GALNT1, PSMD1, CAPN2, SNRPD3, EIF4H, LOXL1, VWC2, SRGN, NAGLU, PCDHAC2, OXT, ATP6V1H, ADGRG3, SERPINB1, ARSA, RUVBL1, HBG2, ADD2, FBN1, PITPNB, ASL, HHIP, ISLR2, RPS15, MCAM, KBTBD11, FABP7, HBG1, CKAP4, BCL2L13, OSBP, FLOT2, JAM3, SQSTM1, APEX1, TPBG, API5, PCBP1, APCS, QPRT, TALDO1, KIAA0319, GALM, NUCLEOLIN, CKMT1A, PLIN3, GUCA2A, TUBB, CAPN1, RIDA, SNRPB, IGFBP4, CLEC11A, IMPA1, GC, PLPBP, IGLL1, CA4, APOC4, PCDH8, ADAM10, TGM2, HSD17B4, ATP6V1C1, EZR, TAGLN3, CCDC126, SERPINB6, ITM2B, DDAH2, GJB2, PLXNC1, SLC16A3, ACOT13, CD163, PAFAH1B3, ST8SIA3, ADIPOQ, NAA15, NACA, GNPNAT1, RAP2B, NCKAP1L, PI16, OTUB1, CNN3, SULF2, SMPD1, HIKESHI, FCMR, TAGLN, TNR, CNTN6, IAH1, DLST, C4A, ALB, AKR1A1, C6, COL1A1, MIF, PA2G4, FAM107B, ST8SIA5, ITGB1, EFNB2, MGAT5, PFAS, HSPD1, KRT2, VPS29, LRRC4B, USP15, NFASC, IGFLR1, MB, ACO1, CNTN3, FABP3, LAMC1, DLAT, CAVIN1, RPS12, HSPB1, H2BC11, SUMO3, SELL, ST3GAL6, TKFC, CACNA2D3, SLC3A2, HDLBP, GPX1, GFRA2, PRRT1, OLFM2, BAG3, ORM2, ORM1, PPT1, ABCF1, DHX9, MAP1B, DSTN, FETUB, ADGRL2, LSR, HMBS, HSPA9, C2, UROD, ROBO2, PIR, RAC2, SEPTIN7, CA3, PSMB4, C1QTNF4, APOC3, NBL1, TNFRSF11B, EXT1, RBBP4, CD59, ACSL1, ABHD14A, AIMP2, APRT, HS6ST3, COL1A2, LOX, ARF4, PSMF1, SNED1, YBX1, PLBD1, KRT10, RHOA, MAP1A, DPYSL2, TPMT, MAP1LC3B2, AGRN, PDIA6, SPINK1, VTN, EIF2S1, SLC12A2, ENO2, SLC25A6, GALNT6, PLEK, LAMA1, AKR7A2, TGFBI, MCM3, SCN3B, MGAT4C, RNASE2, CCT4, RTN3, PUF60, MANBA, DDX39B, ITIH3, RAB5A, MAT2A, RAN, GLO1, CD27, ACTB, PRKAR1A, OLFM4, IPO5, GRHPR, PKM, GNS, TPD52, H6PD, CLC, FTL, CA2, GPS1, VASN, HTRA1, RAP1GDS1, MPO, ADH1C, SMPDL3A, SEMA3F, CRYL1, PROS1, INPP1, RAD23A, SRP9, SLC38A10, CALB2, ANXA3, PSMC6, AKAP12, IL1R2, CLIC4, COPS4, PPIA, PAPLN, AGL, GLUL, NECAB2, FMOD, SPOCK3, GALC, BOC, AP1G1, GCLM, CACNA2D1, ALDOC, EFNB1, RPL38, CS, RTN4RL2, CPVL, SPINT2, ARPC4, DPYSL3, WARS1, CPNE1, QSOX2, DYNLRB1, MSLN, SPTB, SEPTIN11, PITHD1, VWF, DKK3, GINM1, GCLC, GOT1, SLC6A2, PAFAH1B1, DYNC1H1, LRRN1, DPP6, NLGN2, PPP3R1, COL12A1, PFDN2, L1CAM, CEMIP, SERPINB10, RMDN3, CYP2C9, MAN2A1, ALDH1A1, MIA, FAH, GSDME, BID, CFHR5, GPC1, MSTN, NUDT21, CPLX2, ATIC, FH, CARS1, RACK1, OXSR1, TOM1, CPQ, PLS3, MAN1A1, FGFBP2, ECI1, CTSO, GNAI2, GLIPR2, COL6A2, SEC13, HAPLN2, PPIC, TPT1, S100A4, IGLL5, PHB1, ATRN, PTX3, HSP90B1, CORO1C, FSCN1, NAGK, CRIP1, SPARC, APOC1, CNRIP1, COX6B1, DEFA1, CCT3, PHGDH, HEG1, APP, TAFA2, CTTN, ST13, ESAM, DDR1, EPB41L3, TMPO, GFPT1, SCAF4, ACTA1, KITLG, HDGF, FKBP4, RPS21, NRDC, MAPK1IP1L, CFHR1, MIA3, GANAB, TTR, DDX3X, APOB, EIF6, PSMC4, PROC, MAN1C1, ZYX, CALML5, CD46, ADD1, CD33, IL1RN, ADAMTSL4, LSM5, SH3BGRL2, TXNDC17, SYNCRIP, CILP, MAP4, AHCYL1, CORO1A, SAMHD1, AHNAK, ME2, DSC1, MAN2B1, CRTAC1, CRYAB, HBE1, PPP1R1B, RNASE1, ERH, CANX, KNG1, PRRT2, HRG, PRRT3, GPD1, PSMD11, NTNG1, STAM, PSMD10, SRP14, CCT5, PRCP, FGFR1, PGP, ILF2, PLA2G15, NNT, PSAPL1, HUWE1, PTPRN2, HSPB6, RPL14, THY1, GMFG, LTBP4, LRP11, GPNMB, LSM12, AGA, KRT86, RRBP1, C7, PRXL2A, MGAT1, SERPINB3, GALNT13, PRSS35, ITGAM, PAXX, VNN1, CPPED1, SMPDL3B, ACHE, PTPRN, CHL1, SORD, YWHAZ, PTPRR, CANT1, LMNA, PGM2, UBE2K, SPRN, PDIA3, COL6A3, TGFBR3, NEO1, LTBP2, BOLA2, PDIA4, BST1, UBE2V1, BPNT2, PFN1, PRKDC, OMD, ADGRL3, MMP14, ATP1B4, XPO1, ARCN1, CPE, PICALM, ASRGL1, EEF1B2, PCNA, MPI, AP2B1, RPL4, SLFN12L, RAB1B, CD82, EXT2, HPD, HPX, RPS13, FTH1, TNFRSF6B, CGREF1, PRPF19, MEMO1, FAM3C, KPRP, HLA-DRA, LTF, FAIM2, LRP1, LY6H, ACO2, NPTN, CPNE3, PTPRJ, LHPP, LCAT, PSMA7, PPP2CA, CCN3, ROBO4, HSPA8, SCG2, KHSRP, RPL23, LUM, JUP, PML, GLOD4, COPE, NKTR, C9, PLXDC1, KRT13, RUVBL2, HLA-C, PILRA, KIAA1210, RTN4, CYTL1, GCN1, TMED7, QNG1, HNRNPU, SRPX, ASPH, KRT17, NIBAN2, WASHC2A, DPP3, GLRX, GCHFR, GGCT, PTPRD, FCN2, PRMT1, FLII, ILF3, NEU1, AGFG1, GNPDA1, CAMK2A, S100A9, IFI35, SHBG, XYLT1, GASK1A, PCOLCE, PRDX6, RAB14, DSC3, PAIP1, GLG1, USP5, TYMP, NRCAM, LEP, STXBP2, GSTM3, HNRNPK, GAPDH, CNDP2, PTPRS, RBM25, RENBP, C8B, NECTIN2, ARHGAP1, HSPA5, CCT8, PREPL, TAGLN2, LRP1B, NPDC1, ARF6, TARS1, DDX46, CALM1, ANXA6, SDC1, RNASE6, RGN, PTN, CAPNS1, PECAM1, SHMT1, G3BP2, MOG, CHGB, AHSA1, FUBP1, PRTN3, GFAP, DLK2, PRDX3, USP1, F12, SNX6, ADAM23, FCGR2A, ARPP19, UFD1, CAMP, C3, SERPINA3, PCBP2, PTPRM, S100A13, CYRIB, DBN1, ICAM3, CA11, MTERF3, ANTXR2, GSS, PFKL, CYP2E1, VNN2, SET, LGMN, PSMB6, EPHA5, CZIB, CDH2, SERPINE1, PEBP1, PLXDC2, PRG2, EIF3K, ARHGDIA, OCIAD2, DIPK2B, COL15A1, HEXA, HRNR, DCLK1, DCN, TNFRSF14, ADH5, SAR1A, CD93, MGAM, CAD, TTLL11, RP2, UBQLN2, DDT, APLP1, G6PD, ATXN10, CADM3, CDC37, CRIM1, CSNK1A1, HAAO, LRRC59, CSF1R, PSMA1, VAPB, CPSF6, USP19, IFI16, NAPA, SECTM1, AHCY, IGSF21, CPN2, TIE1, PTK7, PCP4, MTHFD1, MT1X, HNRNPA0, OLA1, RBP4, TMEM132B, SCRN2, ATF6B, GPR37L1, CSF2RA, LILRB4, CNP, NUDT3, WBP2, ARHGEF1, ARRB1, AEBP1, FLNA, CPN1, YWHAG, SLC25A3, GALE, NEFH, TF, EFEMP2, LGALS3BP, HCLS1, PIK3IP1, PLXNB2, RAD23B, F13B, TOM1L2, PMP2, PC, SAA2, PEF1, MMP17, MPST, IGSF8, FBXO2, GON7, ARG1, IFITM3, OLFML2A, MYH7, ARL3, MAP1LC3A, FRZB, CAPG, PFDN4, HMGB1, PCSK2, PDGFA, MAN2A2, PTPRF, EML2, STIP1, GPC6, INHBA, TFPI, PRKAR2A, TUBB4B, POSTN, TPM3, PLD3, NAP1L4, RPS10, VARS1, SLIT1, NENF, PFN2, MARCO, CRABP1, ANK1, ALYREF, KREMEN1, KCTD12, NFKB2, SERPINI1, DRAXIN, EPHB6, CDH15, RPS15A, RPN1, ECM2, MDH1, ACOT7, EPHA10, DKC1, RELN, MDK, CCK, IGBP1, KRT14, GOLIM4, GALNT18, OBP2B, ABHD14B, HSPG2, RAB5B, COL5A1, COPS5, ACE, EPB41L2, ART3, HLA-A, PSMB1, ENO1, ARPC1B, DSG1, WFIKKN2, CAT, PLA2G7, LINGO1, AIF1, STX7, VIM, UQCRH, PSMD8, F5, LILRA2, OGFR, CAP1, DNM2, NPPC, CLIC1, CFI, CHAD, NPTXR, F9, PDGFRB, EPPK1, UBA3, GMPS, ADGRG1, ANXA5, ACTG1, GBP1, NGFR, MEGF9, SERPINF2, TOMM22, ANP32E, SCUBE2, NUCB1, SLC25A11, STC1, DIP2B, DPT, RPIA, INF2, FN3KRP, CBLN2, NRXN1, TPI1, RPL10A, SERPIND1, HMOX2, C8G, U2AF2, SFRP2, NEDD8, FRRS1L, OGN, GNPTG, CKM, SEZ6, SFTPD, SRSF7, VSNL1, PIN1, FCGR3B, LRRFIP1, MYO5B, EIF3M, CXCL8, IL33R, AP2M1, XXYLT1, TIPRL, CST3, RNASE4, CSTB, DST, AHSP, TIMP1, TTC38, A1BG, CYCS, SORT1, AP2A1, FBL, BPGM, SPON2, S100B, CRP, NID1, TMEM132A, STX1B, STOM, DTD1, TMEM109, ACYP1, FGB, EDIL3, CAMK2G, VPS26B, S100A11, UBE2M, SSBP1, ZGRF1, A4GALT, PODN, GARS1, CRB2, OSMR, UAP1, SUMF1, METRNL, BCHE, AZU1, NHLRC2, FCRL5, CTSB, PLXNB1, HAPLN1, ISG20, BCAT1, EIF4A2, PPP3CA, PDLIM5, SAA1, SNAP25, SEMA4B, KIAA0319L, LDLRAD3, CXCL10, VCAM1, HDGFL3, FABP4, F7, MYL3, MMP8, NXPH3, KRT5, MVP, EIF4A1, EXTL2, GSR, ACVR1B, JAM2, NHLRC3, TSN, MAP6, LILRB5, MFAP2, CHST10, TCP1, ANGPTL2, CES1, ATOX1, PLAUR, ECM1, DSP, MASP1, CPB2, CD99L2, FGA, FAT1, PGAM2, CRYM, RHOG, NLGN4X, HSPA2, CHRD, FOLR2, PABPC1, PRDX1, APOH, HADHB, RPS24, EFEMP1, CNTN2, VGF, BLVRB, RPS3A, CUL4A, PAICS, CELSR2, GLUD1, GSTT2, MRC1, SIAE, RPS28, SNRPG, ALPL, MIX23, S1PR1, CNN2, CADM1, SCG5, MAT2B, TREM2, PLOD1, RPL9, MFRP, IL18, PLEC, COMP, TGM3, EPN1, C1QB, RPS3, PDXK, CRMP1, PRAP1, SGCE, VASP, KARS1, ALDOA, MFAP5, CNTNAP2, PGM3, SLITRK4, IGF2R, TPM1, SWAP70, MYL12B, EWSR1, MRI1, NAXE, CALU, ITGBL1, APOA1, AP2A2, B4GALT1, PFKP, AMBP, CTSD, KLC1, DNAJB2, FCGBP, NOTCH2, NUCB2, LAMB1, VAT1, MECP2, PROCR, PSMB2, EPB41, CEP162, PHB2, GAS6, ACAA1, ELANE, NIF3L1, VPS35, CFL2, AKR1B1, PSMB8, PUDP, ABRACL, GDF11, EIF3B, ECHS1, NAMPT, PSMD3, MATN3, NPC2, PODXL2, SOD1, PTGES3, PSMD5, COMT, PPIL1, CACHD1, UFM1, HGFAC, SIGLEC14, CRISPLD1, C1S, COTL1, CUTA, LAP3, MYH14, PIP, FEN1, AP1B1, UBE2D3, CHKB, CTSL, PLCD1, CALR, ACTR1A, STX1A, EFCAB14, RNASET2, PSAP, FBLN5, GART, FSTL4, KPNB1, FOLR3, RPS4X, EFTUD2, ERGIC3, MT2A, ENOPH1, GAP43, ADAM15, EIF3A, RPS9, CD200, PSMB10, GYG1, GBA1, CRISP3, JAML, PRPS1, LGALS1, C4BPB, VIT, TBCA, CXCL5, RETN, CPXM1, LAYN, VCP, LAIR1, DPEP2, NADK, PRKD3, SNX2, FKBP1A, YWHAE, ERBB3, LYPD1, HAVCR2, RPLP0, PTPA, TCN2, STMN1, H1-3, PRDX4, RPL17, ITIH2, SPINK5, RTN4R, FSTL1, EHD1, PHPT1, APOC2, COPS3, CHORDC1, ADAMDEC1, MACROH2A1, HMGA1, HNRNPH1, YWHAB, PSMA5, MLEC, TNC, SFN, PCDH10, PSMB9, UBE2V2, SLC4A4, PGLS, HNRNPL, LZIC, TP53I3, ARPC2, ACADVL, ETHE1, KIAA1549L, FSTL5, CARHSP1, UGP2, PLBD2, PPBP, GSTP1, APOM, SEZ6L2, VAPA, PGAM1, ADGRL1, COL18A1, MAG, HNRNPM, SEMA3G, SLITRK5, PTGDS, CTSZ, CNTFR, HPCAL1, HPR, KRT8, CD74, ATP1B1, FIGNL2, ICAM2, FARSA, KPNA3, RPL30, XRCC6, RGS10, DCUN1D1, CCL18, ICOSLG, HPCA, RAB5C, PLXNB3, PSMB7, DIAPH1, NCAN, AVP, HYAL1, ENG, TXN, PPA1, ADAM9, MEGF10, SF3B3, GPX3, CLU, LCN1, SFRP1, SELENOP, SSB, PEA15, HSP90AA1, SEMA4D, RPS19BP1, ADPRS, CD177, ALCAM, VSIG4, SELENOM, AK2, TPD52L2, SSR1, GSN, C1QTNF5, CTNNB1, NUDC, CCL15, ACTR3, SSC5D, SERPINC1, DEFB1, SERPINE2, FGL2, THBS2, HK1, CBLN1, ALDH7A1, PTMA, GPI, RPS2, DGCR2, ANXA2, RAB7A, CSRP1, AHSG, LSM8, UQCRC1, BLMH, APOF, CDH10, SH3BGRL, PDXP, GLTP, KRT6B, DLD, CUL3, ICAM1, TRAP1, MMP2, FAM20C, NID2, SUGT1, ANP32B, YWHAQ, EEF2, SFRP4, MMP3, DCTN1, RPA2, PRDX2, EBI3, NT5C2, FGG, RIC8A, CLEC3B, LRRC25, SIRPB1, SOD2, PCMT1, SQOR, MTAP, LPA, RPRD1B, SF3B1, SHISA7, HARS1, PPID, DMKN, KTN1, SERPINA4, PPP1R7, PACSIN1, RPL37A, ATP6V1E1, SIGLEC1, DPP7, CD63, ERAP2, BRK1, MBL2, ASS1, BTD, SPTA1, FBLN2, UBE2L6, MCFD2, TPPP3, RAB35, IGFBP3, MSN, TMED9, CPS1, ERP29, UBE2I, HSPH1, PF4, ESD, SPRING1, PRSS2, CRELD2, B3GNT2, HBB, ITGB2, WDR12, BCAM, CNPY3, ABAT, HMOX1, ADAM8, PDLIM1, CST6, PRDX5, NEGR1, KRT9, CLSTN3, PGM1, ZC3HC1, HNRNPC, FCN1, HYOU1, FUCA2, NME2, CARTPT, EIF5, ARPC5, MTURN, PON1, AMPH, QPCT, CD55, NRP2, RAC1, PARK7, ADAM11, NTM, LCP1, AGPS, HLA-B, CDCP1, GM2A, NCAM2, RPS27A, FBP1, MAGOH, VWA1, AP1M1, EIF2S3, ACAT2, LMAN2, NSFL1C, MDH2, KCNAB2, ACTA2, DNAJC3, DBNL, DBI, RPL24, IGFBP5, TTN, CNDP1, PTGR2, PAPPA2, ITIH4, CHST3, IGFBP1, NTRK2, CBLN3, PVR, PNOC, EEF1G, DDOST, ANXA4, SVEP1, LAMA4, SCUBE1, MGP, MCM6, MYDGF, B2M, FLNB, NPTX2, RPS11, C1QA, HBD, TXNDC5, GALNT1, PYCARD, PCDH9, USO1, MVD, PLCB1, CAPZA1, RCN2, SERPINA6, CDH8, ALDH9A1, PSME2, ATP6AP2, ADA2, BKGD, CP, CALML3, DDX5, ELOB, ITIH1, PITPNA, CPM, AFM, HEBP1, GALNT2, COL6A1, MET, HAGH, CAPZB, PSMD12, LUC7L2, ATP1A2, ZNF429, NLGN3, MMRN1, CKB, BANF1, CD2AP, TNFRSF1A, TXNL1, RCN1, PTPN11, SEMA6A, H3C15, FABP5, SERPINA9, CTHRC1, NELL2, NECAP2, ALDH2, PRELP, PSMD7, APOE, FERMT3, RPN2, CEL, CHRDL1, PROZ, ACP3, CST1, CD300A, GPT, HSP90AB1, IDS, VCL, MAN1B1, RBM8A, PSMD6, KYNU, SCGB3A1, RBP1, CTSC, PTPRZ1, OLFM1, SERPINF1, TCN1, SUPT16H, SERPINB9, TGOLN2, PSMC5, NAXD, SPTBN1, RAB2A, ADA, FGFR2, ABCD3, STAB1, FCN3, DCC, MUC19, CFB, CFD, TNFSF13B, CTSG, CDA, CTSF, RCSD1, RPL18A, HPRT1, FIS1, SNCB, PALM, VSTM2B, COPB2, ITIH5, CBL, LBP, JPT1, SFPQ, MFAP4, CD300E, CD109, ENPP5, AMY2A, DDAH1, SART3, EEF1D, CDH5, TUBB4A, PTPN6, CADM4, SIGLEC9, CFP, CUL2, TUBB3, SORCS1, ERAP1, RSU1, PDYN, SEC23B, LIPA, GDF15, CDC42, CHID1, RPSA, STRAP, NME1, TUBA4A, DCTN2, EIF3I, GDI1, SNRPF, CYB5A, SEC16A, ADD3, KDR, CRABP2, TMEM132D, MDGA2, MAN2B2, TMSB4X, PAK2, ME1, ETF1, COCH, CFH, LRG1, RAP1B, CCL19, DARS1, KRT6A, NPTX1, EPHA4, MYL6, GPR37, PXDN, ELN, AK1, SERPING1, TNXB, SELENOF, PSMA2, PYGM, FCGR3A, COL5A3, CAB39, APOA4, RTBDN, CBX3, CD44, COPB1, LYVE1, GALNS, SEPTIN6, MYH4, PCSK1N, NDRG2, NEFM, PGLYRP1, LYZ, GLRX3, HP1BP3, TRA2B, TIMP2, VSTM2A, CLSTN1, FABP1, PSMD9, LSP1, RPL5, BGN, TMOD1, APBB1IP, ATP5F1A, RAP1A, DERA, CACNA2D2, IDH1, RNASE3, CR1, SLC4A1, CPLX1, SRM, MAD2L1, HNRNPA2B1, YWHAH, FOLR1, EIF5A, FUCA1, SLK, TGM5, UBA1, APEH, EIF4G1, COL14A1, ADGRB3, CA1, COX16, CNTN4, NEBL, EPHA7, NT5E, ECH1, BLVRA, ATP2A2, GKN1, LTBP3, CYBB, DPYSL5, CHST8, EPRS1, CPA4, VDAC2, EPHB2, RTRAF, DNER, C5, ALDH18A1, DNM1L, TFRC, SDCBP, INHBE, CRYBG3, NDUFS1, PI3, ADAMTS2, ADGRB1, CRELD1, LARS1, IGFBP2, ISOC1, TWF2, XPOT, CDH4, IGFALS, RNPEP, RPL15, SEPTIN2, SEMA7A, HAPLN4, TPR, HNRNPH2, REG3A, CD14, FN1, CAST, LMAN1, PDCD6IP, CSF1, SBSN, SEMA6D, ETFA, FASN, BAX, F13A1, BMP6, TBCB, SLC25A5, IGLON5, GAA, LAMB2, FNTA, CBR1, SYNJ1, TGM1, ATP6AP1, C16orf89, SERPINA1, GMFB, TUBB2A, CSTA, IGF2, RUNDC3A, LAMA5, PCDH17, HP, GPLD1, PRNP, MXRA8, PRPS2, RPS6, METAP2, RPE, WFDC2, SIRPA, TLR2, SUMF2, APOL1, PAM, GRPEL1, SRI, PENK, FDPS, GALNT10, GMPR2, NAP1L1, NCAM1, PGRMC1, NRXN3, LAMC3, C8A, LAMP1, EIF3D, PSMA3, DDX18, CLN5, MYH9, RPS20, CXCL16, RGMA, LSAMP, DNAJC9, A2M, DYNLL2, EMILIN1, CEND1, PLIN2, MAP2K1, PTPRC, SND1, SDHA, ADSS2, C1QL1, TMSB10, NQO2, UBQLN1, CD209, PSMA4, ANP32A, COPS6, ALAD, NUBP1, MYOC, ACAN, REG1A, CTSS, RPA1, ASNS, ST6GALNAC1, SPARCL1, RPL8, LAMTOR2, TPM4, LILRA3, THOP1, PGD, OPCML, FADS2, RPL7, LDHA, PLTP, FITM1, RAB21, TMED10, LY75, S100A8, SF3A1, NRXN2, F11, CD81, MASP2, ILK, GOLM1, KRT78, H1-4, OXR1, MARCKS, MYL1, CDH6, B3GNT9, GLA, UBE2G1, BPI, ADAMTS1, SNRPA, FAT2, PDCD5, SAA4, RPS19, NPM1, CTBS, PCDH7, CMPK1, RPS5, HSPE1, VDAC3, FABP6, SUSD5, SERPINA5, PNP, OLFML1, ARPC3, LTBP1, ABI3BP, LMNB1, NPLOC4, VAMP2, RNH1, NRP1, GGH, YKT6, SLC2A1, ENO3, BABAM2, PRKACA, EIF3F, TNFAIP6, AZGP1, EFNB3, APMAP, SPTAN1, PTBP1, ACLY, IL6, POMGNT1, GNAS, ATG7, PGLYRP2, NARS1, PRKCSH, INHBC, H2AC4, S100A6, GLDN, PEPD, G3BP1, TUBA1C, ASAH1, BHMT, PCOLCE2, S100A7, RAB6D, MAPRE1, KIT, CHGA, BSG, APOD, TIMP3, HNRNPR, DAG1, GNG12, MINPP1, AS3MT, HNRNPH3, ACYP2, GBE1, DSC2, CHMP4B, LYPLA1, SCGB1A1, CCN2, ATP1A1, ADH1B, PCSK9, TPP2, PSME3, PARP2, VPS26A, PSMB3, SF3B2, THBS1, NAPRT, CFL1, DES, RBAK, PSMG1, OMG, LYPD6B, CXCL12, CSPG4, CDH7, LFNG, CNTNAP4, SEPTIN9, PLCB2, NAPG, UCHL3, CD320, SPINT1, EFNA3, SCPEP1, CPAMD8, TSNAX, PPP1CB, HSD17B10, PPIB, SRSF2, ATP6V1G2, CARM1, TGFBR1, ERP44, EFHD2, ZNF428, FGFR3, CLSTN2, ADGRB2, COL4A2, IL1RAP, XPNPEP1, AQP4, HDDC2, UBL4A, CNTNAP5, RBMX, PSME1, RARRES2, FLNC, HBA1, CAPZA2, SERPINB8, SHMT2, SLC39A10, CETP, PLD4, TNFRSF21, SLTM, TRH, SPATA31H1, ADSL, BCAN, NCF2, FLOT1, SCRN1, USP14, ERO1A, PTPRG, PTPRK, ALDOB, MDGA1, HABP2, CCL14, SPOCK1, BTN2A1, RPL3, RGMB, TGFBR2, BASP1, NPEPPS, GGPS1, BMP1, ISG15, MFGE8, HYI, GNG2, TNFRSF1B, GASK1B, CD248, IGFBP7, MYH2, C4BPA, MNDA, GPC4, BPNT1, SNRPE, TIMM10, C3AR1, MYRF, RDX, SERPINA10, HSPA13, RPS8, CUL5, EIF3CL, SERPINB2, PZP, LYNX1, STC2, PLG, MMP19, CALB1, PCDH1, IL6ST, SCYGR4, INA, COPG1, ISLR, BIN2, EEF1A2, SCRG1, MSMP, ARHGDIB, AGT, CCT6A, MYOF, LAMA2, APLP2, CNTN1, C1RL, ATP6V1B2, MYH6, TXNDC15, KRT1, FAS, SNCA, EEF1A1, RCC2, DFFA, MMRN2, SUMO1, PIGR, BROX, COL5A2, FBLN1, EMILIN2, ACADS, NOTCH3, SPON1, CRK, NSF, DSG2, NDRG1, S100A12, NASP, EIF3H, LGALS7, GDA, DYNC1I2, PGK1, KLK6, PCDHGC5, KRT79, NUDT5, VDAC1, ADAM22, SIL1, NIT1, MEGF8, IPO7, UCHL1, KRT18, CCT2, ANXA1, CRYZ, ADGRE5, ALDH1L1, DCPH1, COLEC12, ADISSP, AKR1C1, ANPEP, LSM2, OAF, PAMR1, RTN1, ULBP2, OSTF1, ANG, ST6GAL2, SLC39A12, CSE1L, ENDOD1, MGST1, SEC23A, P4HB, TKT, ALDH16A1, PCNP, SORCS3, RTCB, LUZP2, S100A1, DCD, MAPT, SPOCK2, ADRM1, YIPF3, QSOX1, CHST15, ACTR2, S100A10, ENPP2, SEMA4A, MMP7, PCYOX1, PREP, CDH1, PYGB, NICOL1, DNPEP, MRC2, NANS, SLPI, H2BC12, XRCC5, FHL1, RPLP2, C1QBP, GDI2, SARS1, MST1, THBS4, RRAS, TYRO3, CCDC80, VMO1, HSPA4, POTEF, ACAA2, AMY2B, SEMA3B, SMOC1, PAFAH1B2, SEZ6L, MAPK1, RPS25, PPP1CA, RPS16, RPL12, RAB1A, DHX15, C4B, SERBP1, PLOD3, NOMO3, IPO9, MATN2, NECTIN1, CADM2, CRKL, VPS4B, OLFML2B, RPL21, MARCKSL1, SPP1, RPS14, FBXO7, CORO1B, SERPINH1, GNB1, RPL23A, ACY1, TFG, SCIN, RPS7, NEFL, LDHB, TXNRD1, PPP2R1A, GSTO1, RPS23, SEMA4C, RECK, OLR1, HMCN1, NUTF2, KLK11, ACTBL2, F10, CD48, C1QC, MERTK, PRAM1, TUBA3C, ANGPTL5, SNRPD1, KCNV1, HNRNPUL1, HNRNPF, CDH11, AXL, SLITRK1, GOT2, TPK1, LGALS3, SCG3, HNRNPA3, HEXB, SOD3, CTSH, CDH9, GP1BA, PSMB5, ROBO1, ANXA7, SH3BGRL3, F2, PRSS23, COLEC11, WDR1, GAL3ST4, TNPO1, NRN1, NDUFS8, RAB6A, TWSG1, SDF4, KRT7, PTGR1, SCRN3, QDPR, GSTM2, SELENBP1, CD84, MYH10, IDH2, KPNA4, RTN4RL1, GNPDA2, HEBP2, PFKM, CDH13, STX12, CNBP, DPYD, MBP, KLKB1, HSPA1A, MANF, EIF3G, CYB5B, RPL29, IGSF1, CPZ, COPA, MAP2, VAT1L, TUBA1B, HNRNPD, OLFML3, CPD, MANEAL, LXN, C1R, SORL1, ANK2, TUFM, CAMK2D, HINT1, GRIA4, ATP5F1B, GNB2, ACTN4, SDC4, MMP9, ACTN1, CAND1, FSTL3, DEFA4, TLN1, TPP1, TMOD2, RO60, VCAN, HEPACAM, GRN, MANSC1, EPS15L1
